Source: Rummagene, which extracts columns of genes from supplementary tables. Genes are given as human symbols even where the study used another organism, and not in the table's order.

Genes (5): IL10 C1QTNF9 CCL2 IL6 IL18
Column: 4971300.f1.docx-0-Gene
Caption: Supplementary Table 1: sequences of primers used for qRT-PCR analysis in rat lung tissue  Click here for additional data file

Paper: PMC8598355
